Paper: PMC10761937
Gene lists read by software from the paper's tables and supplementary files (Rummagene). Names were converted to human gene symbols, whatever the organism studied; row order is not kept.

Column: FEB4-14-63-s001.docx-1-Gene_symbol
Caption: Figure **S1**  Fig. S1. Schematic diagram of the protocol for generating parasympathetic neurons expressing gastrointestinal (GI) hormone receptors. Fig. S2. Confirmation of responsiveness of each receptor using HEK293T cells expressing CCKAR and NPY2R. Fig. S3. Verification of genomic stability and differentiation capacity of engineered iPSCs. Fig. S4. Comparison of transgene expression in HTR3A‐transduced neurons and undifferentiated iPS cells. Fig. S5. Verification of ligand responsiveness of engineered neurons (CCKAR‐neurons, GLP1R‐neurons, and NPY2R‐neurons). Fig. S6. Establishment of GLP2R‐ and HTR3A‐transduced neurons during the differentiation process. Fig. S7. Establishment and responsiveness of GLP2R‐ or HTR3A‐transduced neurons during the differentiation process. Table S1. Names of plasmids and iDs of lentiviral vectors used in this study. mCherry‐transduced cells (MOCK) were used as the control. Table S2. Sequences of primers used for quantitative PCR  Click here for additional data file
Genes (12): CCKAR, CHAT, GLP1R, GLP2R, HTR3A, NANOG, NCAM1, NPY2R, PHOX2B, PRPH, SOX10, SOX17
